Paper: PMC9885148
Gene lists read by software from the paper's tables and supplementary files (Rummagene). Names were converted to human gene symbols, whatever the organism studied; row order is not kept.

Column: DataSheet_1.xlsx-Sup_Table_3-Unnamed_3
Caption: low post-mortem intervals and no evidence of neurodegenerative disease. Sample demographics are shown in **Supplementary Table 1**  Click here for additional data file
Genes (5): MT-ND2, MT-ND4, MT-ND5, MT-ND6, MT-ATP6
